Source: Rummagene, which extracts columns of genes from supplementary tables. Genes are given as human symbols even where the study used another organism, and not in the table's order.

Genes (5): LGALS12, LGALS4, LGALS7, LGALS8, LGALS9
Column: 12967_2023_Article_4191.pdf-11-Unnamed_0

Paper: PMC10308692
